Gene lists read by software from the paper's tables and supplementary files (Rummagene). Names were converted to human gene symbols, whatever the organism studied; row order is not kept.

Genes (41): ADAMTS1, ADAMTS13, ADAMTS8, APC, CDH1, CDKN2A, COL4A2, ECM1, HIF1A, LOXL2, MDM2, MMP10, MMP11, MMP13, MMP2, MMP3, MMP7, MMP8, MMP9, NOTCH1, OCLN, SNAI1, SNAI2, SNAI3, TGFB1, TGFB2, TGFB3, TIMP1, TIMP2, TIMP3, TIMP4, TWIST1, VCAM1, VCAN, VEGFA, VEGFB, VEGFC, VIM, VTN, ZEB1, ZEB2
Column: ijms-26-06261.nxml-Table_1-Gene

Genes (8): ADAMTS8, DNAL4, EVI2B, PPP1R35, PTGR3, RPL21, SOX4, ZNF3
Column: ijms-26-06261.nxml-Table_2-Protein; ijms-26-06261.nxml-Table_3-Protein

Paper: PMC12250320
